Paper: PMC4427593
Source: Rummagene, which extracts columns of genes from supplementary tables. Genes are given as human symbols even where the study used another organism, and not in the table's order.

Column: v1.xml-Table_2-Nearby_gene_a
Genes (10): CSF3, ERBB2, GSDMA, GSDMB, IKZF3, MED24, PGAP3, PNMT, PSMD3, ZPBP2

Column: v1.xml-Table_3-Nearby_gene
Genes (11): CSF3, ERBB2, GSDMA, GSDMB, IKZF3, MED24, ORMDL3, PGAP3, PNMT, PSMD3, ZPBP2
